Paper: PMC7401212
Source: Rummagene, which extracts columns of genes from supplementary tables. Genes are given as human symbols even where the study used another organism, and not in the table's order.

Column: 12958_2020_633_MOESM3_ESM.xls-Sheet1-GeneID; 12958_2020_633_MOESM3_ESM.xls-Sheet1-Gene-Methylation
Caption: the DNA methylation patterns were co-analyzed with the gene expression profiles. A total of 6**3**  Additional file 3
Genes (43): PLB1, ADGRB3, AOAH, YIPF1, DOCK8, MYH15, RBPMS, IFT56, RNF175, RMND1, LRRIQ3, CDH8, CDS1, NXPE2, RNF13, RYR3, ROPN1L, KCNH1, KIAA0825, WDFY4, SNAP25, KRIT1, LAT2, SLC36A1, CNTN4, ADAT2, PLXNC1, LRCOL1, IHO1, WDR7, MGLL, FSTL5, MED6, TTC8, CLIP2, TMEFF2, AGBL4, UGT8, IKZF1, DAPP1, GOLPH3L, ROS1, TMEM245

Column: 12958_2020_633_MOESM3_ESM.xls-Sheet1-Blast_Symbol
Caption: the DNA methylation patterns were co-analyzed with the gene expression profiles. A total of 6**3**  Additional file 3
Genes (46): MYH15, MGLL, DOCK8, TMEFF2, KCNH1, CCT4, TMEM245, LRRIQ3, SLC36A1, WDFY4, IHO1, RBPMS, SNAP25, KRIT1, RMND1, ROPN1L, CDS1, SLC7A8, FSTL5, YIPF1, KIAA0825, IKZF1, CLIP2, MED6, LRCOL1, PLXNC1, RNF175, AOAH, NXPE2, PLB1, RNF13, DAPP1, ROS1, RYR3, KLF2, UGT8, AGBL4, MAN2B2, CDH8, CNTN4, IFT56, ADAT2, ADGRB3, GOLPH3L, TTC8, WDR7

Column: 12958_2020_633_MOESM2_ESM.xls-Dif_Gene_HanBBvsDorset_1_5FC_FD-GeneID
Caption: explored the different transcriptome of ewe ovaries between Dorset and HanBB sheep (Additional file **2**)  Additional file 2
Genes (213): LAT2, ING1, KRT222, RHOF, CD72, FBXL4, TBC1D10B, TMEM229B, B3GNT6, ICOS, KCNH1, LZTS2, CDH8, ENOX1, HOOK2, JDP2, TMEFF2, RNF13, NOP10, AMH, SCARA5, CD34, CEBPA, KCTD11, CDS1, CPT1B, GOLPH3L, AGBL4, DNAJB13, IHO1, PIWIL2, FAM184B, WDFY4, ADGRB3, FSTL5, SLC36A1, ATXN7L3, CD37, RNF17, MCOLN2, CCHCR1, LRRIQ3, GPR21, TMEM245, SYK, IFFO1, PLA2G4B, DBN1, GPX2, CARD14, PVR, TAC3, SPINT1, RNF112, MARVELD1, TFF3, ST3GAL5, STRN4, DDX49, FGF16, ZDHHC7, MED6, HOXB5, PRDM1, SAXO2, ABCA9, TMEM237, RPS3A, RARRES1, PARVB, RNF175, FTH1, PARP16, KGD4, BST1, SLC13A5, ADAMTS10, TLL2, ACSL6, HPDL, GBX2, S100A12, LAPTM5, CCDC42, ZNF598, ADAT2, SLC11A1, PTK2B, TLE2, DNAJB1, FBXO15, OSBPL7, RMND1, RHCG, IKZF1, GNL1, ADAMTS17, LENG1, YIPF1, RYR3, ZNF697, LPCAT2, RBPMS, UGT8, TLR8, FMNL1, TTC8, SKOR1, SYT15, MPZ, MBNL3, ROS1, PELP1, PLB1, MKX, HSPBAP1, LMOD3, AEN, MOV10, ASCC2, WDR7, PLEKHB1, RIIAD1, HK3, FAM216A, S100A2, CCDC159, SLC9A5, EME2, LRRN4, FBXL19, LSS, CDC25B, PHACTR3, MGARP, UBXN10, GSTA1, SDR42E1, WIPF1, PPP1R12C, PACSIN3, LSM14B, NFKBIA, STX1B, NECAB3, L1CAM, MGST1, SNAP25, PHF23, ACAP3, MGLL, CCDC28A, AOAH, RALGAPA2, RAB11FIP3, BRICD5, NAB2, PLAAT3, CER1, PPP1R15A, PLXNC1, CDC6, NXPE2, MILR1, METTL4, ITGAM, CHRM3, SV2A, CHD5, CLEC4E, KIAA0825, IFT56, ADAM22, CLIP2, ZBTB34, BCL2L15, SYT2, KIFC1, TMEM128, RIPOR3, HRH2, ROPN1L, SHROOM2, MTSS2, DAPP1, PTGDR2, LY6G5B, KRIT1, SYCP2L, WNT2, S100A1, SGPL1, CNTN4, WDR46, PLEKHG5, GRIN3A, NYAP1, ALG1, MLEC, TMEM8B, EVI2B, DOCK8, NCK2, MYH7B, GDF11, RHOB, NELFA, WRNIP1, CP, MYH15, SLC39A7, LRCOL1, CLTRN

Column: 12958_2020_633_MOESM2_ESM.xls-Dif_Gene_HanBBvsDorset_1_5FC_FD-Symbol
Caption: explored the different transcriptome of ewe ovaries between Dorset and HanBB sheep (Additional file **2**)  Additional file 2
Genes (221): INHBA, HOOK2, WDR46, RAB11FIP3, DBN1, PRDM1, LY6G5B, CCHCR1, PPP1R12C, FBXL19, KGD4, GNL1, SYT2, LSS, FBXO15, SLC9A5, HSPBAP1, FSTL5, CARD14, MARVELD1, S100A1, B3GNT6, RALGAPA2, RYR3, SLC13A5, AEN, CD37, ZNF598, CNTN4, ST3GAL5, CPT1B, KIAA0825, CLTRN, WDFY4, ZBTB34, ROPN1L, GPX2, DDX49, GDF11, KCNH1, LSM14B, SNAP25, CDS1, PTGDR2, TAC3, MFSD11, SHROOM2, CEBPA, HOXB5, RHOB, ADAMTS17, SAXO2, UGT8, WRNIP1, CER1, BST1, PVR, ADAT2, PHACTR3, ZDHHC7, SCARA5, CDH8, CCDC42, WNT2, DNAJB1, DNAJB13, TMEFF2, PACSIN3, IHO1, LRRN4, NELFA, WIPF1, GOLPH3L, TMEM229B, CCDC28A, CREG1, IFT56, MLEC, EVI2B, KIFC1, LPCAT2, TMEM128, LENG1, IKZF1, CHRM3, ADAMTS10, FGF16, MGST1, SPINT1, ACAP3, ALG1, S100A2, NCK2, TMEM8B, ENOX1, NOP10, EME2, SYK, RNF17, PLA2G4B, STX1B, RIPOR3, NFKBIA, NAB2, SLC39A7, TLR8, FBXL4, BRICD5, LMOD3, ADGRB3, RNF13, SYCP2L, KRIT1, MYH15, CP, CD34, NXPE2, LAPTM5, MKX, SGPL1, FAM184B, AMH, GSTA1, CLEC4E, MBNL3, SV2A, NECAB3, MOV10, GPR21, TTC8, MGARP, MED6, PARP16, CDC25B, CDC6, PPP1R15A, GRIN3A, IFFO1, PTK2B, TLE2, PLEKHG5, RBPMS, MCOLN2, RMND1, PLAAT3, TBC1D10B, HPDL, ATXN7L3, TMEM237, ZNF697, PIWIL2, FMNL1, UBXN10, RNF112, SLC11A1, TMEM245, BCL2L15, CDC42BPG, ASCC2, LRCOL1, CD72, DOCK8, ING1, OSBPL7, MIGA2, KRT222, RHCG, JDP2, LAT2, LRRIQ3, AGBL4, ELN, PLB1, MGLL, HRH2, DAPP1, MILR1, NYAP1, PELP1, BOP1, WDR7, ABCA9, TFF3, PARVB, AOAH, ADAM22, MTSS2, GBX2, METTL4, MYH7B, ITGAM, RARRES1, SDR42E1, SYT15, SKOR1, PLXNC1, RHOF, ICOS, IRGQ, L1CAM, PHF23, PLEKHB1, ROS1, RPS3A, KCTD11, ACSL6, MPZ, S100A12, YIPF1, SLC36A1, FTH1, RIIAD1, HK3, CHD5, CCDC159, TLL2, STRN4, RNF175, CLIP2, FAM216A, LZTS2

Column: 12958_2020_633_MOESM2_ESM.xls-Dif_Gene_HanBBvsDorset_1_5FC_FD-Blast_Symbol
Caption: explored the different transcriptome of ewe ovaries between Dorset and HanBB sheep (Additional file **2**)  Additional file 2
Genes (250): TTC8, RNF13, MYH15, SGPL1, KRT222, LMOD3, PLEKHG5, CLTRN, ALG1, LRCOL1, DAPP1, RHOF, RIIAD1, NCK2, DDX11, BCL2L15, SENP8, CHRM3, LENG1, SYT15, TMEM8B, PARP16, PACSIN3, SHROOM2, KCTD11, HK3, CCHCR1, MGST1, CREG1, TMEM229B, STX1B, EVI2B, PLEKHB1, FAM216A, RPL23, YIPF1, TFF3, MOV10, TLE2, PARVB, SCARA5, LPCAT2, KGD4, HPDL, GNL1, PAGE4, DOCK8, CCT4, MBNL3, PLB1, ADAMTS17, CLIP2, GPR21, AMH, ST3GAL5, HOXB5, RARRES1, ACAP3, WDR7, ACSL6, PHF23, INHBA, SDR42E1, SYT2, AGBL4, MARVELD1, IRGQ, CP, PPP1R15A, KIFC1, MILR1, ICOS, HSPBAP1, RHOB, ITGAM, PTGDR2, RAB11FIP3, SNAP25, FBXL4, IKZF1, FZD3, TMEM237, CCDC159, RPS3A, MGARP, KCNH1, ADAMTS10, MLEC, CEBPA, TMEM128, ADGRE3, CARD14, AOAH, ZNF697, BST1, LRRIQ3, SV2A, GSTO1, RALGAPA2, RNF175, MFSD11, PRDM1, FTH1, BRICD5, NLRP7, IFT56, ADAT2, ABCA9, NECAB3, CLCA1, LRRC74A, MYH7B, MPZ, MGLL, IHO1, ZDHHC7, CHD5, PLA2G4B, CDS1, MKX, PELP1, FBXL19, L1CAM, RNF112, LAPTM5, ADAM22, GDF11, MED6, PPP1R12C, IQCH, PHACTR3, CD72, CNTN4, DDX49, GSTA1, C18orf54, SKOR1, GOLPH3L, CDC42BPG, SYCP2L, HOOK2, AIRIM, RIPOR3, TBC1D10B, ZBTB34, PLAAT3, LY6G5B, MIGA2, SLC39A7, ROPN1B, S100A12, NXPE2, WRNIP1, CFAP126, ING1, JDP2, ABCC1, FMNL2, GBX2, FBXO15, ATXN7L3, PVR, ENOX1, C19orf18, ASCC2, DBN1, CDC25B, CER1, NYAP1, C3, TLR8, ZBTB47, CFAP161, LSM14B, PLXNC1, ROS1, MCOLN2, TMEFF2, WDFY4, SYK, CCDC28A, OSBPL7, S100A2, BOP1, WIPF1, TRAF2, NFKBIA, CDH8, CCDC32, TMSB4X, CD34, FAM184B, UGT8, PIWIL2, WNT2, CYP2J2, METTL4, LZTS2, LRRN4, IFFO1, KLF2, S100A1, CPT1B, TMEM245, RHCG, SLC36A1, RYR3, MTSS2, VN1R4, RNF17, CD37, CCDC42, RMND1, FSTL5, DNAJB1, TLL2, SLC9A5, CLEC4E, ROPN1L, FCAR, ADGRB3, GAB3, FGF16, ZNF598, GRIN3A, NOP10, TAC3, RBPMS, MAN2B2, SLC11A1, NELFA, PTK2B, SPINT1, STRN4, AEN, SAXO2, B3GNT6, DNAJB13, EME2, SLC13A5, KRIT1, RPN1, WDR46, LSS, CDC6, UBXN10, NAB2, GPX2, KIAA0825, SLC7A8
